Source: Rummagene, which extracts columns of genes from supplementary tables. Genes are given as human symbols even where the study used another organism, and not in the table's order.

Genes (5): CCL5, CCL2, CCL3, CCL4, CXCL10
Column: fimmu-13-876033.nxml--Chemokine_ligands
Caption: A search of major receptors related to the discovered chemokines identified CCR4 and CCR5 (**Table 1**)  Information about the type and functions of expressed chemokines in BV2 cellsCCR2, CCR4CCR5CCR3, CCR5CCR4CXCR3

Paper: PMC9133420
